Gene lists read by software from the paper's tables and supplementary files (Rummagene). Names were converted to human gene symbols, whatever the organism studied; row order is not kept.

Genes (34): PYGL SH2D1B PCSK9 FUT1 MS4A3 MS4A4A SOSTDC1 ARL4D YME1L1 PRG2 UBASH3A AHSP TIMP3 CNRIP1 CRISP3 H4C15 PTX3 CNKSR3 SMAGP STAR RAB39A DBP MARCKS CA14 EPB42 FREM1 BNIP3 RHD NQO1 BST2 FEV CA8 TARP SCML2
Column: oncotarget-08-111405-s003.docx-0-Gene_Symbol
Caption: microarray analysis. Restricting the dormancy signature to genes upregulated or downregulated by at least **2**

Genes (30): FAM89A SNAI1 FJX1 PLCXD1 HMGCS1 GPX8 TRIM6-TRIM34 SYNE3 PLEKHF1 NMU ACP3 TRIB3 CRYM CLDN7 DRAM1 TEX15 MAN2A2 CTSV MT2A LGALSL MVK CALB1 ECHDC3 LRIG3 HDHD5 ANKRD27 NRN1 SCGN ID3 PLD6
Column: oncotarget-08-111405-s003.docx-0-Gene_Symbol_1
Caption: microarray analysis. Restricting the dormancy signature to genes upregulated or downregulated by at least **2**

Genes (35): VPS37C GSTA2 SLC25A43 BCAT2 PKN3 ZDHHC19 HOXB9 KCTD3 TFR2 APLP1 EDARADD SCMH1 SETD7 H3C7 UBTD2 PPM1H EPHA3 SPATC1L SCRT2 TYSND1 SLC35F6 CA2 PRTG PLK2 DHRS13 GNG12 GPR85 LSS CTSH TMEM272 PCBD1 APOC1 PPP1R14C INSIG1 OSBPL6
Column: oncotarget-08-111405-s003.docx-0-Gene_Symbol_2
Caption: microarray analysis. Restricting the dormancy signature to genes upregulated or downregulated by at least **2**

Genes (52): RUNX2 SLC37A1 PTH2 ABHD2 CPNE2 CYTIP GSN CTTNBP2 PLCL1 LMO7 LURAP1L ALAS2 CHST15 SLC4A1 SERPINE1 CALCOCO1 NKD1 DUSP21 PHOSPHO1 CD3G PAPSS2 AQP1 MYO7A SYNJ2 ECM1 ENKUR ADAMTS10 SPRY3 EPHB6 HDAC5 FHOD3 SMAD6 SLC2A12 CLCA1 DMTN UNC5B CNR1 RGS9 TMC7 NTRK3 IDS FMNL3 ALOX5AP SYTL5 OLFM2 RASGRP1 BMPER ENC1 MAGI3 SERPINI1 CFAP161 CREB3L3
Column: oncotarget-08-111405-s002.docx-0-Gene_Symbol
Caption: Figure 4. A full list of the differentially regulated genes can be found in **Supplementary Tables 1**

Genes (63): HRC BMPR2 SP7 TM6SF1 RASA4B SYNPO2 CMTM1 C3 GPR37 CPEB4 GRK5 LRRC32 MICAL3 KRT79 GFOD1 ANGPT2 MYOM1 PRSS1 ASIC3 RSPH1 MRAP2 CORO6 RD3L LTBP3 PIERCE2 OR6C76 ATOSA SPRY4 NEB FRY KCNH3 BLTP1 QPCT BTBD19 GYPB SLC46A3 PLPP4 GLIPR1 PPBP GPRC5B FOLR1 ABAT EBI3 SMIM24 CEP112 ANGPTL2 IGSF3 CTSE GOLGA6L4 ASAP2 GRAP2 TNNI3 GPR153 IL6ST IGFBP5 ARID5B BHLHE40 PLD4 ZMAT3 CRLF2 SLC22A23 PLEKHH2 TCP11L2
Column: oncotarget-08-111405-s002.docx-0-Gene_Symbol_1
Caption: Figure 4. A full list of the differentially regulated genes can be found in **Supplementary Tables 1**

Genes (58): ACSM3 MYH9 PROS1 GOLGA6L10 TRPC3 BMF ATP8B4 SFXN3 EEPD1 CMTM3 GPR183 MYEOV GRAMD2A RTN1 TMPRSS11B USP18 HIVEP2 GARRE1 KLHL24 RAB30 STX11 PNMT BTBD8 YPEL3 MEF2A SCARA3 HIC1 HBE1 HPGD SLC35D2 CD207 BAMBI EPHA4 OPTN C1orf116 LTBP1 RGS10 MTURN RD3 S100A13 TSPAN9 MYORG P2RY14 ENPP6 MC4R KLHL41 ME3 RASA4 EFHB IL16 STX1A ARHGAP6 CLU MAGED2 KLRC3 CNR1 SLFN5 SERPINF1
Column: oncotarget-08-111405-s002.docx-0-Gene_Symbol_2
Caption: Figure 4. A full list of the differentially regulated genes can be found in **Supplementary Tables 1**

Paper: PMC5762331
